Paper: PMC8425093
Gene lists read by software from the paper's tables and supplementary files (Rummagene). Names were converted to human gene symbols, whatever the organism studied; row order is not kept.

Column: 12967_2021_Article_3057.nxml--Gene
Caption: analysis of the training set, 27 genes were related to ovarian cancer prognosis (Table **1**)  Univariable and multivariable Cox analyses of glycolysis-related genes in ovarian cancerHRGMPPBARTNFBP1CXCR4PSMC4DCNESRRBACTN3LDHBCD44TPST1ALDH3B2PYGBARNTSLC37A4B3GALT6PGM2L1TGFBIISG20STC2EGFRVCANPRKAG3NUP107NSDHLHS2ST1TFF3
Genes (28): ACTN3, ALDH3B2, ARNT, ARTN, B3GALT6, CD44, CXCR4, DCN, EGFR, ESRRB, FBP1, GMPPB, HR, HS2ST1, ISG20, LDHB, NSDHL, NUP107, PGM2L1, PRKAG3, PSMC4, PYGB, SLC37A4, STC2, TFF3, TGFBI, TPST1, VCAN

Column: 12967_2021_3057_MOESM2_ESM.docx-1-gene; 12967_2021_3057_MOESM2_ESM.docx-3-glycolytic_gene
Caption: with ovarian cancer were downloaded from TCGA (https://portal.gdc.cancer.gov/) (n = 364) and GEO (https://www.ncbi.nlm.nih.gov/geo/) (GSE17**2**)  Additional file 2:Table S1. Clinical features of 581 patients with ovarian cancer in TCGA database and the GEO datasets. Table S2. Correlation analysis of immune scores and eight glycolysis-related prognostic genes. Table S3. Correlation analysis of immune cell components and eight glycolysis-related prognostic genes. Table S4. Correlation analysis of immune-related genes and eight glycolysis-related prognostic genes
Genes (8): ACTN3, ARTN, CXCR4, DCN, ESRRB, FBP1, GMPPB, PSMC4

Column: 12967_2021_3057_MOESM2_ESM.docx-2-gene
Genes (5): ARTN, CXCR4, DCN, FBP1, GMPPB

Column: 12967_2021_3057_MOESM2_ESM.docx-3-immune_gene
Genes (268): ACTA1, ACVRL1, ADM, ADM2, AGT, AKT2, AKT3, ANGPTL1, ANGPTL2, ANGPTL4, ANXA6, APLNR, APOD, ARG2, ARRB1, ARTN, B2M, BECN1, BIRC5, BMP1, BMP2, BMP4, BPHL, C3AR1, C5AR1, CALCRL, CCL11, CCL13, CCL17, CCL18, CCL19, CCL21, CCL25, CCL3, CCL4, CCL5, CCL7, CCL8, CCN1, CCN2, CCR1, CCR5, CCR7, CD14, CD209, CD3D, CD3E, CD4, CD48, CD74, CD79A, CD86, CHIT1, CIITA, CLEC11A, CMKLR1, CMTM3, COLEC12, CSF1R, CSF2RA, CSF2RB, CSPG5, CTSB, CTSS, CXCL10, CXCL12, CXCL13, CXCL14, CXCL9, CXCR3, CXCR4, CXCR6, CYBB, DES, EDNRA, ELN, ENG, F2R, FABP4, FABP5, FAM3B, FAS, FCER1G, FCGR2B, FCGR3A, FGR, FOS, FPR1, GDF10, GDF3, GMFG, GNLY, GREM1, GRP, GZMB, HBEGF, HCK, HCST, HFE, HLA-A, HLA-B, HLA-C, HLA-DMA, HLA-DMB, HLA-DPA1, HLA-DPB1, HLA-DQA1, HLA-DQB1, HLA-DRA, HLA-DRB1, HLA-DRB5, HLA-E, HLA-F, HMOX1, ICAM2, IGF1, IKBKE, IL10RA, IL15RA, IL17RC, IL1RN, IL2RB, IL2RG, IL32, IL33, IL3RA, IL4R, IL6, IL6ST, IL7R, ILK, INHBA, INPP5D, INSL6, ISG20, ITGAL, ITGB2, LCK, LCN12, LCP2, LIF, LIMS1, LRP1, LTB, LTBP2, LTBP4, LYN, LYZ, MAPK1, MARCO, MMP12, MSR1, NFATC1, NFKBIB, NFKBIE, NFYA, NGFR, NLRX1, NR1H3, NR2F1, NR4A1, NR4A3, NRP1, NRP2, OGN, OLR1, OSM, PAK4, PDCD1, PDGFB, PDGFC, PDGFD, PDGFRA, PDGFRB, PDGFRL, PDYN, PGF, PI15, PLA2G2A, PLAU, PLAUR, PLXNB1, PLXNB2, PLXNC1, PLXND1, PPARG, PPP3CA, PPP4C, PRDX1, PRF1, PROCR, PROK1, PSMB8, PSMC4, PSMD13, PSMD8, PSME2, PTAFR, PTGER3, PTGER4, PTGS2, PTH1R, PTH2R, PTK2B, PTPRC, RAC2, RARB, RHOA, RNASE2, ROBO1, RORC, S100A12, S100A16, S1PR1, S1PR2, SCG2, SCT, SDC1, SDC2, SECTM1, SEMA3B, SEMA3C, SEMA3F, SEMA5A, SEMA5B, SEMA6B, SEMA7A, SHC1, SLC11A1, SLIT2, SOCS1, SOS1, SPP1, SYTL1, TAFA5, TAP1, TGFB1, TGFB3, TGFBR2, THBS1, TIE1, TLR2, TLR4, TMSB15A, TNFRSF14, TNFRSF17, TNFRSF18, TNFRSF19, TNFRSF1B, TNFRSF4, TNFSF12, TNFSF13, TNFSF13B, TNFSF4, TOR2A, TPM2, TRPC4AP, TXLNA, TYMP, TYROBP, VAV1, VCAM1, VDR, VEGFC, VGF, VIM, WFDC2, WNT5A
